Paper: PMC4422141
Gene lists read by software from the paper's tables and supplementary files (Rummagene). Names were converted to human gene symbols, whatever the organism studied; row order is not kept.

Column: 12881_2015_159_MOESM1_ESM.doc-1-Table_S3_Homozygous_variant_shared_by_both_patients_before_filtering_on_allele_frequency_and_variant_annotation_7
Genes (116): GRSF1, NECAB3, MICAL2, SPDEF, ESRRA, HS1BP3, PROCA1, FANK1, SUPT16H, GAK, NOS1AP, CLCNKB, HSDL2, RFPL4A, KLHL42, OR2T29, ZNF626, TMEM51, MS4A7, LSM12, CDHR5, ZNRF3, FYB2, NME3, TMEM150B, GTPBP4, ZNF273, ACSL1, RCOR2, MUC2, LMAN1L, HRNR, HLA-B, CYP11B2, RPSA, ATOH8, NBPF15, TECRL, FRG2C, SLC25A32, SCLY, CTDSP2, NBPF1, SLC35E2B, LZTFL1, SIRAL2, TMEM184A, FAM86B2, CTNS, RAD52, FHAD1, CYP2D7, HYDIN, TJAP1, UTS2B, APOD, NGEF, NUP50, SLC35B1, ITGAX, ZNF320, PPARGC1B, AP3B2, NBPF6, CD70, CD8B, ZNF26, TMED10, TNRC18, RPS10, HBG1, RAB6D, ZMYND8, TCAF2, DSPP, OR4C45, CLMP, KCNC3, CIAO2A, TP53I11, RRBP1, PILRB, ME1, SLC6A1, CERS1, PCNP, PRAMEF18, ZDHHC11, COQ8A, KLK15, ATG16L2, LRTM2, ADAMTS13, SRD5A3, VPS37A, RHOJ, FKBP6, PCDHB16, SNX16, SETX, AGPAT5, SMAP2, FNDC3B, VAV2, EEF2KMT, C6orf132, MCF2L2, PCDHA9, APIP, PRIM2, SLC25A42, RABL6, ZNF717, SVBP, MUC4, DUSP22

Column: 12881_2015_159_MOESM1_ESM.doc-1-Table_S3_Homozygous_variant_shared_by_both_patients_before_filtering_on_allele_frequency_and_variant_annotation_8
Genes (115): RPS10, CYP11B2, ZDHHC11, RHOJ, OR2T29, ADAMTS13, ATOH8, RCOR2, CIAO2A, TMEM184A, NME3, VAV2, SLC25A42, HRNR, PILRB, GAK, PCNP, CD8B, CYP2D7, LMAN1L, FNDC3B, DUSP22, RAB6D, ME1, DSPP, PRAMEF18, NBPF6, TP53I11, HLA-B, ZNF320, ZNF626, CERS1, NBPF1, HBG1, RFPL4A, MS4A7, NBPF15, ZNF26, FHAD1, RABL6, SLC6A1, HSDL2, UTS2B, LZTFL1, GRSF1, SIRAL2, LRTM2, RPSA, KLHL42, FRG2C, ITGAX, AP3B2, MUC2, SPDEF, TNRC18, PCDHB16, HYDIN, SMAP2, VPS37A, SCLY, CD70, SVBP, TMEM51, RRBP1, OR4C45, FKBP6, ZNF273, CLCNKB, ESRRA, SLC35E2B, CDHR5, AGPAT5, NUP50, CTDSP2, PCDHA9, SLC25A32, ATG16L2, CTNS, LSM12, HS1BP3, TMEM150B, MUC4, NOS1AP, PPARGC1B, PRIM2, ZNRF3, APOD, APIP, NECAB3, KLK15, TECRL, ACSL1, GTPBP4, RAD52, KCNC3, C6orf132, SUPT16H, TMED10, SNX16, MCF2L2, PROCA1, COQ8A, FANK1, CLMP, FYB2, ZNF717, SRD5A3, EEF2KMT, FAM86B2, ZMYND8, TJAP1, NGEF, MICAL2, SLC35B1, TCAF2

Column: 12881_2015_159_MOESM1_ESM.doc-2-Table_S4_Heterozygous_variant_shared_by_both_patients_before_filtering_on_allele_frequency_and_variant_annotation_7
Genes (21): SLC1A7, ADAMTS14, LIPG, JARID2, REST, SMOX, NDOR1, NUP214, TBC1D2, FBL, ARRDC1, HEXB, C6, FAT3, ADGRG3, FCER2, PCLO, RUBCN, GTF2I, QRICH2, AFG3L2
